Paper: PMC8437376 (part 8 of 14)
Source: Rummagene, which extracts columns of genes from supplementary tables. Genes are given as human symbols even where the study used another organism, and not in the table's order.

Column: NIHMS1737338-supplement-2.xlsx-28-Ensembl_Gene_ID
Caption: 55 isoform co-expression modules by analyzing the gene and isoform transcriptomes (Tables S8 and **S9**)
Genes (210): MT1E, SAMD9, ISG20, PLAAT4, IFI6, MCRIP2, HLA-A, AGTRAP, UNC93B1, IFIH1, LGALS9, DTX3L, PSMB8, TMEM100, S100A4, TLR4, UBA1, VSIR, SLC52A3, CALR, C4A, STAT1, ATPAF1, OASL, GJB6, PML, PARP9, OAS3, H2AJ, VWA1, ACSL5, TAGLN3, COX7A2L, TLR2, IFIT1, CD81, BST2, PARP12, PLSCR1, AGT, RNF10, CXCL11, MX1, SERF2, PRMT2, ADORA2B, TRIM34, SERPINA3, PLA1A, FCGRT, SLC38A10, PLOD1, SLC41A3, DDX60, RGS20, PLOD3, SH3TC1, ABHD5, SMUG1, BTN3A2, TMEM219, SLCO2B1, HERC6, ISG15, MAPKAP1, CMPK2, IRF1, WIF1, HLA-C, MFGE8, B2M, NR1H3, RAD23A, CDK2AP1, SDHD, ABCB6, BAALC, HLA-G, EPHX1, BSCL2, CA5B, CCM2, RTP4, TMBIM6, PARP10, IRF7, ANXA5, PLA2G5, CFH, RTRAF, SNX17, EMP3, WBP1, SCN3B, MAPKAPK3, GBP2, LRRC23, FDFT1, IL18BP, GIMAP6, AP2M1, SERPING1, RERG, NUDCD3, GIMAP4, APBB1, IFI44L, SAT1, USP21, IFITM1, SGCE, CLEC7A, CLEC2B, TLR3, NUCB1, CCS, NPL, MYOF, SDF2L1, ERAL1, ENTREP1, C4B, CARD16, ACSF2, ELP5, RNASET2, PLEKHA4, OAS1, KLHDC3, MXRA8, GLMP, IFITM3, SCIN, SLC1A3, PPM1M, BCAS3, APOE, MT2A, ATP6V0A1, AHSA1, ABCB1, COASY, NDRG2, MAPK10, CXCL10, LPAR6, IFI35, SCAMP3, PLAC9, TMEM179B, CFB, TNFSF13, ACKR1, P4HA2, PPARD, ATP6V1E1, MAP2K2, HGF, CDIP1, SP110, FASTK, TSC22D4, C16orf89, PARP14, PPP6R1, DDX41, GFAP, ATP6V0E1, RGR, GSDMD, GPR162, MX2, SNX33, SIDT2, IRF9, SPACDR, COMT, DNAJC4, CCDC97, MSI2, SPP1, RSAD2, UBL7, TAP1, RASSF4, FBXO32, LZTS2, RIGI, USP18, SMOX, LGALS3BP, ALPL, PLD3, SLC15A3, BATF2, SMIM29, DNAJC7, DHX58, GRN, IFITM2, OAS2, HCST, LRRC32, LCMT1, ZFYVE21, APOBEC3G, MYOZ1, CD59, IFIT3, HSPBP1

Column: NIHMS1737338-supplement-2.xlsx-30-Gene_Symbol
Caption: 55 isoform co-expression modules by analyzing the gene and isoform transcriptomes (Tables S8 and **S9**)
Genes (176): R3HDM1, MARCHF1, SEPHS2, ZBBX, C11orf24, DNAJB4, ZNF275, GABRB3, NUMBL, PIGW, NTM, ZNF415, VPS41, SCN3B, XIAP, EIF1AX, MAP3K14, NELL1, GLYR1, PTPRG, NUP50, SYNGAP1, TCF4, GFRA1, MKLN1, ZNF331, ROBO2, OPCML, DOCK9, VPS13B, JOSD1, RPN1, GMPR2, ZBTB38, CAMK1, EIF4G2, KCTD16, MARK4, SPTB, SPATA7, NECTIN3, MBD1, TTL, PTPN13, HECW2, FARP1, ZNF511, NUDT4, CHID1, KDM7A, TXNL4B, B4GALT2, DNAJC7, SHISA9, NOCT, ZSWIM2, RAPH1, GLT8D1, USP46, CEP170B, BMAL1, HIVEP2, ARMCX2, PNMA2, INPPL1, BCL2L1, KLF10, CLTA, ARPP21, PCDHAC1, PCDH7, ARMCX3, RALGAPA1, FLOT2, SLC26A4, IFT20, ANKRD28, CDC27, SIKE1, KDM2A, APEH, GLT8D2, CLIP3, LRRC28, CCSAP, ARHGEF9, ASAP1, CAP1, PPP1R12B, ACAP2, NAF1, DCTN5, CDK7, ORAI2, RRAGD, ERC2, CERT1, C5orf22, AP1S1, ACTR3B, SUN1, PLEKHB2, FYTTD1, SNTB2, POU6F2, MINDY2, CAMKK2, NUDT4B, C9orf72, NADK2, STX3, SNCA, TMEM196, ADGRB3, CYTH1, GNL3, KIRREL3, ATP2C1, BEND4, MYO16, ZNF324B, TLCD5, ZNF335, HACE1, CALCOCO1, SGIP1, ZNF675, CIPC, DCUN1D4, MAP2, ASTN1, AIG1, ARHGAP20, PTCD2, MPP2, CACNA1C, JAKMIP1, BTBD9, PPFIA2, PUM1, FAF2, OSBPL3, GABBR1, HDAC9, GRAMD1B, PLPPR4, PTPRF, SKIL, B4GALNT1, WARS1, EARS2, ZNF773, KRIT1, TBC1D5, NAXD, DLG3, RALGAPB, TRO, ABI2, MTERF4, FAM177A1, PER1, WDR4, PDE2A, GAD1, NCOR1, KIAA0753, UCK1, EIF4G1, C12orf76, IGF1, MTMR9, ZNF429, CARNMT1, SHANK2, SETD6

Column: NIHMS1737338-supplement-2.xlsx-30-Ensembl_Gene_ID
Caption: 55 isoform co-expression modules by analyzing the gene and isoform transcriptomes (Tables S8 and **S9**)
Genes (176): MTMR9, SCN3B, DLG3, SGIP1, C11orf24, ABI2, ASTN1, NELL1, ZNF324B, FAM177A1, NUDT4, MINDY2, USP46, TMEM196, IGF1, XIAP, ACTR3B, EIF1AX, MARCHF1, ROBO2, NAF1, GABRB3, ZNF275, GMPR2, KIAA0753, NECTIN3, MAP2, CAMK1, HIVEP2, GRAMD1B, RPN1, SPATA7, NOCT, OSBPL3, NUMBL, PTPN13, C9orf72, ZNF415, GAD1, CEP170B, CYTH1, RAPH1, NTM, KLF10, MARK4, TTL, JOSD1, KDM2A, SNTB2, CDK7, TBC1D5, ZBBX, CIPC, ATP2C1, PUM1, KRIT1, KIRREL3, GLYR1, IFT20, PCDHAC1, ADGRB3, SNCA, NADK2, ARMCX3, OPCML, ASAP1, DCUN1D4, SMIM10L1, CARNMT1, PPP1R12B, STX3, AIG1, FAF2, SETD6, B4GALT2, DCTN5, UCK1, GABBR1, C5orf22, PTPRF, CCSAP, MAP3K14, CALCOCO1, KCTD16, C12orf76, FYTTD1, NUP50, ZNF675, NAXD, CAP1, EIF4G1, CERT1, PER1, CLIP3, FARP1, MYO16, NCOR1, DNAJB4, PTCD2, FLOT2, ZNF331, TLCD5, HACE1, MTERF4, SPTB, GLT8D1, ZNF335, ERC2, CACNA1C, INPPL1, ZNF773, BMAL1, RALGAPB, NUDT4B, BEND4, BTBD9, VPS13B, ARHGEF9, ARMCX2, PCDH7, ZSWIM2, MKLN1, WARS1, AP1S1, SYNGAP1, HDAC9, PLEKHB2, ZNF429, ORAI2, SHISA9, RALGAPA1, GNL3, GLT8D2, PNMA2, WDR4, B4GALNT1, MPP2, ANKRD28, ZNF511, POU6F2, SUN1, ARHGAP20, ACAP2, CAMKK2, EIF4G2, CDC27, LRRC28, SLC26A4, CLTA, SIKE1, SKIL, APEH, MBD1, RRAGD, CHID1, PLPPR4, SHANK2, JAKMIP1, EARS2, R3HDM1, KDM7A, PPFIA2, TCF4, TXNL4B, BCL2L1, TRO, VPS41, PDE2A, GFRA1, PTPRG, ARPP21, SEPHS2, DNAJC7, ZBTB38, HECW2, DOCK9

Column: NIHMS1737338-supplement-2.xlsx-31-Gene_Symbol
Caption: 55 isoform co-expression modules by analyzing the gene and isoform transcriptomes (Tables S8 and **S9**)
Genes (180): ATP13A1, SEZ6L, RAC3, TRAPPC14, ARID1A, MOGS, STK10, PTPN2, CIZ1, CELSR3, ACAA1, FAHD2A, FOXJ3, MDM4, CDK19, SLC12A6, INSIG1, TENT4B, TRIM28, PRRC2B, FN1, MRPS34, LRRTM4, LEMD2, GTF2I, SAC3D1, PHC3, AKT1, SLC35E2B, AUTS2, GNAS, SLC35E1, NOP53, IMPA2, DHRS13, ATP1B3, TOMM40, PTMS, EXOC7, CLCN2, MTA2, SEPTIN11, RUVBL1, ARHGAP23, CPNE2, PABPC4, GRM5, HMGA1, SLX1B, USP35, LRP3, NAPRT, ZNF281, SSBP4, TERF2, ZNF460, SMPD3, FJX1, ZNF775, DECR2, DNM2, EMSY, TRAPPC12, TOP2B, NIBAN2, POM121, MAMLD1, PGPEP1, SEMA4B, MCF2L, ZNF213, MAZ, TTYH3, FRMD4A, HDGF, ZNF428, PCM1, PI4KB, LRWD1, MVD, PKMYT1, FLII, TMEM259, CSNK1A1, POLRMT, KDM3B, MAGED2, ATAD3A, AGO2, FAAP20, TRIR, SEL1L3, SMAD2, HEXD, MAGED1, SFT2D2, SCAF1, LTBP3, MAP1B, JMJD4, FYN, LMBR1, SLX1A, PPP4C, HNRNPD, PCED1A, DHX38, TGIF2-RAB5IF, VARS1, ABCB8, GTPBP3, ARID1B, MSL1, MAP7D1, EMX1, TMEM132A, FOXP1, KCNH2, PPIL2, PLXNA4, RNF39, ZNF362, SH3BP2, SEMA6C, CACNA1E, AGRN, SPPL3, HGH1, NPIPA8, SCAPER, UBN1, CSNK1G2, TAF15, LINGO1, PLXND1, PALM3, UBP1, HNRNPU, FADS1, FLVCR1, ARHGAP33, RCAN1, CAMSAP3, FBXO17, CARD9, NXPH3, GRK6, EIF4G1, RGMA, ZNF398, TMUB1, SLC4A3, MGAT4B, PRRT4, HEBP2, DGKD, ANKRD11, LRP8, SLC27A3, STRIP1, ZNF445, TNRC18, HRNR, PC, CYTH2, YBEY, RNF187, FSCN1, PPP2R3B, P3H4, ADCY6, JPH4, HES6, RNF145, EPG5, FKBP9, RNPEP, FZR1, AURKC, SPEG

Column: NIHMS1737338-supplement-2.xlsx-31-Ensembl_Gene_ID
Caption: 55 isoform co-expression modules by analyzing the gene and isoform transcriptomes (Tables S8 and **S9**)
Genes (175): PTPN2, CAMSAP3, ARID1B, PTMS, PCED1A, ABCB8, ZNF213, HMGA1, DECR2, GNAS, ZNF460, GTPBP3, MAP1B, AURKC, ZNF775, FKBP9, FBXO17, CPNE2, RAC3, CYTH2, JPH4, ZNF281, ZNF428, PABPC4, TMUB1, ZNF398, PCM1, FZR1, LTBP3, RNPEP, NOP53, LRRTM4, HES6, UBP1, NPIPA8, FOXP1, TRIM28, ZNF362, TRIR, ATAD3A, CELSR3, PALM3, NAPRT, CDK19, MGAT4B, TMEM259, RCAN1, PPP2R3B, EXOC7, AKT1, MAZ, SFT2D2, MRPS34, PGPEP1, MVD, FOXJ3, GRM5, AUTS2, PPP4C, MCF2L, ARHGAP33, HDGF, JMJD4, TRAPPC14, INSIG1, SMAD2, PRRT4, RNF39, RUVBL1, VARS1, PPIL2, MOGS, HRNR, SLX1A, DNM2, SLC35E1, RNF187, STRIP1, CIZ1, PKMYT1, SEMA6C, CACNA1E, TNRC18, SEL1L3, MSL1, SEPTIN11, MTA2, SEZ6L, AGO2, LEMD2, TMEM132A, EIF4G1, LINGO1, LRP8, CSNK1A1, FN1, USP35, RGMA, LRP3, TTYH3, HEBP2, FLVCR1, TOMM40, LRWD1, HGH1, TGIF2-RAB5IF, FYN, MAGED1, ARID1A, PLXNA4, CSNK1G2, DGKD, PLXND1, ADCY6, FAAP20, TRAPPC12, SPEG, TENT4B, NIBAN2, SLC12A6, FJX1, YBEY, SSBP4, KDM3B, SPPL3, RNF145, HNRNPD, SMPD3, MAGED2, SLC27A3, CARD9, POM121, SH3BP2, PI4KB, DHX38, MAMLD1, FSCN1, TOP2B, SCAF1, ANKRD11, IMPA2, MAP7D1, PHC3, POLRMT, UBN1, EMX1, FADS1, SCAPER, HNRNPU, KCNH2, HEXD, FRMD4A, CLCN2, ACAA1, ATP13A1, MDM4, EMSY, FLII, NXPH3, ATP1B3, SAC3D1, GRK6, STK10, ZNF445, PC, TERF2, AGRN, EPG5, DHRS13, SLX1B, SEMA4B, LMBR1, P3H4, SLC4A3, FAHD2A

Column: NIHMS1737338-supplement-2.xlsx-32-Gene_Symbol
Caption: 55 isoform co-expression modules by analyzing the gene and isoform transcriptomes (Tables S8 and **S9**)
Genes (138): RIOK3, RPS6KB1, ZRANB3, ZFYVE21, DUSP14, MTCH1, AARSD1, BAIAP2, UBE2D3, DNAJB6, NCOR2, NOP56, G0S2, TSPYL2, SEMA4B, PLPBP, ECH1, MIA3, STIP1, HSPA1A, SRPK2, C1QTNF12, SKIC8, CHORDC1, AHSA1, IDE, P4HA2, HSPD1, STMN4, CCT8, TNRC6A, BAG3, KCNN2, CALM3, MXD1, FERMT3, NPEPPS, HSPH1, MDH1, HSPE1, CCDC106, GPHRA, UTP23, DNAJA4, NAPA, MORF4L2, ATF7IP2, DNAJB4, USP10, PTGES3, RBM17, CIART, HSPA6, SPINDOC, TMC4, PAPOLA, SRSF4, GPR35, NMT1, SFSWAP, ACTN1, RCN1, CPNE6, CACYBP, NPIPB4, CBX6, KCTD6, DNAJC11, ASGR1, NPPA, PPP2CB, TECR, GCNA, UBE2V1, NUP50, GIT1, HSPB1, SPATS2, DLG3, DTX2, MTOR, LSMEM1, SERPINC1, STK11IP, GLUD1, HSPA8, PSMD1, TAOK3, NDUFB2, ABHD3, HSPA9, UBR4, FXR1, BID, CCT5, DNAAF5, RBM5, DNTTIP2, GAGE10, MRPS6, NKRF, UBE2B, ZNF177, DNAJB2, TCP1, ATP6V1G1, PSMD12, PRRT1, DNAJB1, NOP2, TARS1, TSHZ1, CARS1, LRG1, OAZ1, TM6SF1, AZIN1, FKBP4, SOD1, ARG1, LRRN2, SERPINE2, SIPA1L2, CLK1, CALR, HSPA1B, PRKD2, PLD3, SERPINH1, GYS1, RAB5A, SRP14, TPT1, PNRC1, TRIM26, SLC25A3, NPIPA7, UBB

Column: NIHMS1737338-supplement-2.xlsx-32-Ensembl_Gene_ID
Caption: 55 isoform co-expression modules by analyzing the gene and isoform transcriptomes (Tables S8 and **S9**)
Genes (137): DNAJB2, SLC25A3, ECH1, TARS1, HSPH1, KCNN2, KCTD6, PAPOLA, PRKD2, IDE, NPEPPS, FERMT3, CCT8, UBE2D3, SERPINE2, GAGE10, HSPA9, RBM17, PRRT1, DNAJB6, CHORDC1, ZFYVE21, G0S2, RIOK3, FXR1, MIA3, TM6SF1, HSPE1, NOP2, CCDC106, AARSD1, TMC4, ZRANB3, STK11IP, SRP14, NPIPA9, TRIM26, RAB5A, CLK1, PNRC1, AHSA1, MDH1, ARG1, LSMEM1, PTGES3, RPS6KB1, MTCH1, BAIAP2, PLPBP, RBM5, OAZ1, NUP50, DNAJA4, CALR, HSPA1A, ASGR1, NKRF, DNTTIP2, TSHZ1, STMN4, GCNA, DNAJB1, CALM3, SOD1, USP10, P4HA2, ATP6V1G1, UBR4, SFSWAP, MRPS6, NOP56, BID, SERPINH1, NMT1, SKIC8, TECR, ABHD3, HSPA6, UBB, HSPD1, SERPINC1, TSPYL2, NPPA, GLUD1, GPHRA, AZIN1, STIP1, BAG3, PSMD1, NCOR2, SPATS2, ATF7IP2, MORF4L2, LRG1, PSMD12, DNAJB4, SRPK2, DTX2, TPT1, NAPA, SRSF4, HSPA8, MXD1, DLG3, CBX6, C1QTNF12, GYS1, DNAJC11, RCN1, TAOK3, PPP2CB, SEMA4B, SIPA1L2, LRRN2, GIT1, CPNE6, MTOR, CACYBP, CIART, ZNF177, NPIPB4, FKBP4, PLD3, UBE2V1, CCT5, HSPB1, SPINDOC, UBE2B, DNAAF5, TCP1, UTP23, TNRC6A, CARS1, HSPA1B, NDUFB2, ACTN1, GPR35

Column: NIHMS1737338-supplement-2.xlsx-33-Gene_Symbol
Caption: 55 isoform co-expression modules by analyzing the gene and isoform transcriptomes (Tables S8 and **S9**)
Genes (108): SPACA6, MKNK2, CA9, TMEM200B, SLC6A5, EPS8L2, KDM4C, PLXDC1, PLPP4, COQ5, PILRB, SEPTIN4, PLEKHD1, ENO3, RASGRP4, COL13A1, SYNGR4, CHAD, FGL2, COL16A1, ELP4, FITM1, SPTBN2, FKBP14, NHLH2, ACKR1, TMEM255A, HOGA1, ABCC8, MARCO, LPO, C19orf81, COL27A1, SHISA8, RPS6KA1, ALDOC, TSPAN4, KCP, ANKS6, CYP26B1, ARHGEF33, MEGF11, ASPSCR1, DUSP5, PGBDF, BCAR1, C20orf204, C20orf202, RAB43, FAT1, MIXL1, RBM28, CEP76, NUP85, CDC25B, SMIM22, SLC35F4, PLEKHH3, SLC9A3, BRICD5, CDH15, TRABD2B, PVALB, LIME1, TPRN, HOMER3, AFAP1L2, ESPN, PLCB4, SVEP1, ITM2A, SLC22A17, SFI1, LCAT, FAT2, MAP3K12, LTC4S, TMEM63C, CALB1, SCNN1G, KCND1, NCCRP1, CACNA1G, SLC52A2, NT5C, FBLN2, P4HA3, CCM2L, ATP2A3, TEX14, STK17B, ZNF687, ANGPT1, ATP6V0D1, KCNK1, C19orf38, INTS11, CBLN1, MAMDC4, SLC1A6, TLE2, KCNIP1, CXXC5, MORN2, AKAIN1, ZIC2, KIAA1614, METTL21A

Column: NIHMS1737338-supplement-2.xlsx-33-Ensembl_Gene_ID
Caption: 55 isoform co-expression modules by analyzing the gene and isoform transcriptomes (Tables S8 and **S9**)
Genes (108): SLC1A6, ACKR1, CHAD, RAB43, C20orf202, FAT1, BRICD5, CDH15, ZIC2, COL27A1, FITM1, ANGPT1, NCCRP1, FAT2, SVEP1, SCNN1G, ITM2A, TMEM255A, ATP2A3, C19orf38, PLXDC1, PLEKHD1, RASGRP4, NT5C, CYP26B1, PILRB, MIXL1, SYNGR4, CA9, INTS11, BCAR1, MORN2, SLC35F4, COL16A1, ATP6V0D1, TMEM63C, SMIM22, KCNIP1, LCAT, P4HA3, TEX14, TSPAN4, MKNK2, MAMDC4, KCNK1, NUP85, COL13A1, ARHGEF33, ANKS6, LPO, CEP76, SLC9A3, C19orf81, NHLH2, PLCB4, TMEM200B, PLEKHH3, STK17B, KCP, FGL2, KCND1, MARCO, PLPP4, ZNF687, ASPSCR1, HOMER3, SHISA8, ELP4, CXXC5, LIME1, MAP3K12, C20orf204, SEPTIN4, CALB1, ESPN, ABCC8, AFAP1L2, EPS8L2, ENO3, FBLN2, SLC6A5, TPRN, SLC22A17, METTL21A, CCM2L, ALDOC, LBHD1, DUSP5, SLC52A2, PVALB, RPS6KA1, COQ5, HOGA1, CDC25B, CACNA1G, KDM4C, SPACA6, SFI1, TLE2, SPTBN2, MEGF11, KIAA1614, CBLN1, TRABD2B, FKBP14, RBM28, AKAIN1, LTC4S

Column: NIHMS1737338-supplement-2.xlsx-34-Gene_Symbol
Caption: 55 isoform co-expression modules by analyzing the gene and isoform transcriptomes (Tables S8 and **S9**)
Genes (74): FHL1, EIPR1, SPATA13, SERTAD4, PTCH1, EBF1, EXOC3L1, SIX3, TGFA, PHLDA1, AADAT, ATP6V1E2, ZNF521, SOCS2, FOXP1, GPR149, CFAP276, CASZ1, P2RY1, EIF4E3, RARB, RIMBP3, LRMDA, OTOL1, NPPB, PROK2, ARAP3, EPHA4, FLRT3, PAPSS1, ETFRF1, PALLD, KCNA5, IQCK, ARHGAP36, PDYN, KRTCAP3, PRKAR1B, TSPAN9, PBX3, GUCY1A1, MSANTD1, RBFOX1, ARPP21, LSMEM2, DGKK, PTGES, GMNC, SECTM1, DRD2, MEIS2, NTN1, LRRC14B, NCOA1, MYOZ3, FOXO1, GRM3, SDR42E1, ARHGEF35, ZNF503, SPATS2L, CCDC88C, NIPAL1, MPPED2, STRIP2, LAMC2, PRMT2IP, CFAP184, ST6GALNAC5, DLX6, GNAL, PNKP, RXRG, SP140

Column: NIHMS1737338-supplement-2.xlsx-34-Ensembl_Gene_ID
Caption: 55 isoform co-expression modules by analyzing the gene and isoform transcriptomes (Tables S8 and **S9**)
Genes (72): ARHGEF35, SIX3, KRTCAP3, CASZ1, NPPB, FOXO1, RXRG, NCOA1, GNAL, CFAP184, EPHA4, GUCY1A1, ARPP21, NIPAL1, LRRC14B, FOXP1, MPPED2, GRM3, SP140, STRIP2, LRMDA, TGFA, PNKP, DRD2, FLRT3, P2RY1, GPR149, PRKAR1B, SERTAD4, ZNF521, RARB, PTCH1, EIPR1, SPATS2L, PALLD, PBX3, PROK2, TSPAN9, KCNA5, SDR42E1, EXOC3L1, GMNC, SPATA13, MYOZ3, LSMEM2, LAMC2, ATP6V1E2, FHL1, EBF1, PDYN, CCDC88C, ARAP3, NTN1, PHLDA1, SECTM1, PTGES, OTOL1, IQCK, RBFOX1, AADAT, MEIS2, EIF4E3, PRMT2IP, DLX6, ZNF503, CFAP276, SOCS2, ETFRF1, MSANTD1, PAPSS1, ST6GALNAC5, ARHGAP36

Column: NIHMS1737338-supplement-2.xlsx-35-Gene_Symbol
Caption: 55 isoform co-expression modules by analyzing the gene and isoform transcriptomes (Tables S8 and **S9**)
Genes (124): SH2D3C, NOTCH4, KCNJ8, TNFRSF10A, MGME1, PDGFRB, F3, FSTL3, ALPL, SCIMP, ST6GALNAC1, FES, SCARF1, NFKBIA, CLASRP, PRDM1, MYCT1, EDN1, EMCN, COMT, SMG1, KANK3, CLEC1A, NOSTRIN, WIPI1, SOX17, APOLD1, FMNL3, ITM2A, PAQR5, PLAU, C19orf53, MAP4K2, CMTM8, GATA2, ITGA1, CD34, FGD5, GSDMD, TMEM45B, ROBO4, ICAM2, SGK1, MYH9, CXCL12, MECOM, ITIH5, IRF3, RASIP1, MYL12A, DYRK4, DOCK6, HGF, MYL6, SORBS1, COBLL1, RCSD1, ADGRA2, CDKN2B, EHD4, FKBP9, GNG11, PRX, CTNND1, TRIM38, OSCAR, TCIM, ESAM, SLC38A3, PER1, GIPC3, TM4SF1, ADCY4, CD46, CXCL2, CAVIN2, PDGFB, CSPG4, LIMS2, SHC2, SORBS3, TCN2, COL20A1, DBX2, HYAL1, SMAD6, ACTN4, FEZ2, SAT1, FLI1, DIPK2B, CD55, SRGN, SCARA3, ABCB1, ACAN, USHBP1, MYL3, TBX3, RHOC, MFSD2A, VEGFB, STARD8, ZNF366, CCM2L, ADSS1, SLC5A4, FRY, ADGRL4, RBMS2, EIF4EBP3, KLF4, MMP28, FBLN2, CLIC5, BCL6B, CASP10, BCAN, HSPA12B, SPAAR, CASKIN2, ACVRL1, TIE1, ALPK3

Column: NIHMS1737338-supplement-2.xlsx-35-Ensembl_Gene_ID
Caption: 55 isoform co-expression modules by analyzing the gene and isoform transcriptomes (Tables S8 and **S9**)
Genes (123): ITM2A, NFKBIA, PRX, CAVIN2, CXCL2, ACAN, SPAAR, CASP10, MYCT1, EHD4, FEZ2, RBMS2, ADGRL4, SRGN, CD46, BCL6B, FRY, FGD5, TM4SF1, CMTM8, SAT1, PDGFRB, ITIH5, MFSD2A, SMG1, TIE1, ALPL, IRF3, MYH9, EMCN, SCARF1, TMEM45B, FSTL3, FES, HGF, HSPA12B, GNG11, ACTN4, PDGFB, LIMS2, CSPG4, SCIMP, KCNJ8, GIPC3, CXCL12, ESAM, SORBS3, STARD8, FKBP9, DOCK6, PER1, ADGRA2, EDN1, SGK1, ZNF366, TRIM38, BCAN, MYL12A, KLF4, CASKIN2, FLI1, CTNND1, CDKN2B, C19orf53, ADSS1, CLIC5, MYL6, TNFRSF10A, RASIP1, MGME1, F3, WIPI1, TBX3, CD34, GSDMD, ITGA1, SLC5A4, HYAL1, ADCY4, ST6GALNAC1, KANK3, RCSD1, EIF4EBP3, ALPK3, CCM2L, ROBO4, MAP4K2, CLASRP, OSCAR, COBLL1, TCN2, DIPK2B, NOTCH4, APOLD1, PRDM1, FMNL3, SH2D3C, CLEC1A, TCIM, COMT, ICAM2, MYL3, USHBP1, PLAU, RHOC, PAQR5, COL20A1, ACVRL1, MECOM, SORBS1, GATA2, DBX2, SCARA3, SOX17, SHC2, FBLN2, NOSTRIN, SLC38A3, CD55, SMAD6, ABCB1, DYRK4, VEGFB

Column: NIHMS1737338-supplement-2.xlsx-36-Gene_Symbol
Caption: 55 isoform co-expression modules by analyzing the gene and isoform transcriptomes (Tables S8 and **S9**)
Genes (110): FCGR1A, PARVG, GAL3ST4, PYCARD, TLR7, APBB1IP, CYBB, CSF1R, SASH3, ADAM28, DEF6, PTAFR, FGD2, WAS, VAV1, PTGS1, CX3CR1, TMEM119, NCKAP1L, CCL4L1, LCP1, P2RY12, GPR34, ACY3, APOBR, ADORA3, DOCK2, TBXAS1, CD33, CYTH4, CD86, TIPE2, PLD4, BTK, SPNS3, LILRA4, HPGDS, LST1, AIF1, DOCK8, MNDA, HAVCR2, LY86, ARHGAP45, TMEM106A, LAPTM5, PLA2G7, ADA2, CD37, TYROBP, TLR10, SIGLEC10, IL6R, IGSF6, IL18, ARHGAP30, LILRB4, MPEG1, GPR65, SAMSN1, TREM2, ITGAM, WDFY4, PCED1B, ARHGDIB, APOBEC3C, DHRS9, C16orf54, SIGLEC8, FOLR2, LAT2, CSF2RA, CD68, NCF2, HLA-DMB, LILRA2, SLC7A7, TASL, PTPRC, C3, BIN2, ALOX5AP, RGS10, CTSS, P2RY13, LAIR1, HCK, C3AR1, TLR6, NCF4, MILR1, LPAR5, ITGAL, PLEK, CD84, FYB1, NRROS, SPI1, ADAP2, SELPLG, SUSD3, IRF8, PTPN6, CD53, CCR1, TAGAP, IL12RB1, CD300C, RASAL3, SIRPB2

Column: NIHMS1737338-supplement-2.xlsx-36-Ensembl_Gene_ID
Caption: 55 isoform co-expression modules by analyzing the gene and isoform transcriptomes (Tables S8 and **S9**)
Genes (109): CD33, LPAR5, FCGR1A, TREM2, LILRA4, WAS, MPEG1, PTAFR, LAPTM5, NCF2, C3, AIF1, P2RY12, SAMSN1, TIPE2, TMIGD3, LCP1, TASL, TLR6, ARHGAP45, PLEK, APOBEC3C, GAL3ST4, FOLR2, WDFY4, GPR65, ITGAM, BIN2, CX3CR1, IGSF6, TYROBP, TMEM106A, ADAP2, FYB1, ADAM28, ARHGAP30, IRF8, DHRS9, CD84, CSF1R, PCED1B, NCKAP1L, CD68, CTSS, CYBB, GPR34, NCF4, ITGAL, TAGAP, HAVCR2, ARHGDIB, MILR1, RGS10, SPI1, SUSD3, C16orf54, SASH3, IL6R, DOCK2, LILRB4, DOCK8, ADA2, ACY3, LY86, RASAL3, IL12RB1, PYCARD, SIGLEC10, TLR7, CSF2RA, HPGDS, PTPN6, SIGLEC8, HCK, CYTH4, BTK, P2RY13, LILRA2, PTPRC, HLA-DMB, SPNS3, CD37, DEF6, TBXAS1, CD300C, FGD2, PARVG, LST1, SLC7A7, CD86, CCR1, SELPLG, PLD4, PLA2G7, LAT2, APOBR, PTGS1, ALOX5AP, CD53, LAIR1, TLR10, MNDA, IL18, SIRPB2, NRROS, VAV1, TMEM119, C3AR1, APBB1IP

Column: NIHMS1737338-supplement-2.xlsx-37-Gene_Symbol
Caption: 55 isoform co-expression modules by analyzing the gene and isoform transcriptomes (Tables S8 and **S9**)
Genes (105): RHOU, CRYBG3, AQP6, RUBCNL, SETD9, NPL, C1orf198, MYO1E, CDH23, ANKRD13A, SRPX, DDR1, WWC3, EPHX2, RGMA, PIK3C2A, RNF213, PCSK6, TEP1, RPE65, MYBPC1, CCDC163, UST, SLC46A1, CD38, RGL1, CARD14, SNTB1, EDNRB, RSRP1, SH3PXD2A, CPNE4, COL9A3, EFCAB11, ENOSF1, TRIM41, DAPL1, CHMP4A, GAB1, LITAF, IGSF1, CCP110, PYROXD2, PCBP3, PSEN1, FAM151A, TTC7A, ASAP1, FBXO7, AFMID, SLC6A9, UNC5C, SAMD11, DOK7, TMEM139, DOCK1, BTN3A2, ADORA3, SPARC, SLC6A11, MX2, MEIOC, EFEMP1, TJP2, MLH1, ITPRID1, TNFAIP6, PTP4A2, SYTL4, POMT2, PIK3C2G, TLR5, SLC39A11, DST, DTNA, KIF16B, RASL12, PIGV, CLCN2, NBPF14, SLC51B, PHGDH, CPXM2, TFCP2L1, PEBP4, GALNT7, NRTN, SCAMP2, ADIPOR2, MIB2, TRIP6, GTF2F2, FRMPD2, PLIN4, LPIN1, HEYL, GMPR, GPSM2, DOCK9, UACA, ZNF415, CDK5RAP3, SIL1, MEOX2, MGST1

Column: NIHMS1737338-supplement-2.xlsx-37-Ensembl_Gene_ID
Caption: 55 isoform co-expression modules by analyzing the gene and isoform transcriptomes (Tables S8 and **S9**)
Genes (103): TTC7A, SLC39A11, ANKRD13A, MGST1, PCBP3, FAM151A, TJP2, ENOSF1, DAPL1, TRIM41, KIF16B, RGL1, PIK3C2G, LPIN1, NPL, SPARC, SETD9, SLC6A11, PTP4A2, GPSM2, SLC46A1, SH3PXD2A, DOCK9, PCSK6, SCAMP2, EPHX2, DDR1, PIK3C2A, MLH1, UACA, TMEM139, SAMD11, RPE65, ITPRID1, SIL1, MIB2, RSRP1, DOCK1, ADIPOR2, CHMP4A, SYTL4, AQP6, CD38, DOK7, RASL12, TMIGD3, IGSF1, SNTB1, SLC6A9, RHOU, RNF213, CDH23, C1orf198, UNC5C, GMPR, NRTN, LITAF, CPNE4, MX2, PYROXD2, TNFAIP6, PLIN4, HEYL, CCP110, FRMPD2, SLC51B, FBXO7, BTN3A2, MEOX2, PEBP4, DTNA, GTF2F2, MYO1E, EFEMP1, WWC3, EDNRB, CPXM2, CLCN2, TEP1, MYBPC1, CARD14, AFMID, RGMA, ASAP1, TLR5, UST, MEIOC, CRYBG3, GALNT7, TRIP6, PSEN1, TFCP2L1, PHGDH, RUBCNL, DST, CDK5RAP3, ZNF415, PIGV, SRPX, POMT2, EFCAB11, GAB1, COL9A3

Column: NIHMS1737338-supplement-2.xlsx-38-Gene_Symbol
Caption: 55 isoform co-expression modules by analyzing the gene and isoform transcriptomes (Tables S8 and **S9**)
Genes (83): TRMT44, SPARC, ACTA2, FCGRT, IFITM2, SRPX2, RCN3, FILIP1L, ITGBL1, CMKLR1, PPIC, F13A1, RAB3IL1, CRABP2, LMCD1, KDELR3, LRRN4CL, COL8A1, TGM2, COL12A1, FBN1, ADAM12, INMT, KANK2, BMP2, VWF, LILRB5, ADGRA2, F10, SFRP4, CPED1, CALHM5, COL1A2, COXFA4L2, COL6A2, MMP2, COL1A1, TAGLN, EMILIN2, TFPI2, KCNMB1, COL14A1, AOC3, MMRN1, DAB2, ELN, FMOD, OLFML2A, BGN, COL6A3, SIX1, CCL14, RBPMS, NGF, TBX18, IGF2, C7, EDN3, COL5A1, COL3A1, EMP2, SLC66A3, COL5A2, LAMC3, TPM1, FOXD1, LAMA2, TPM2, JAM2, AEBP1, SPTAN1, MYOF, ALX3, HSPG2, ACTG2, PDE1A, LOXL2, THBD, HTRA3, ASPN, DCN, CPZ, OLFML2B

Column: NIHMS1737338-supplement-2.xlsx-38-Ensembl_Gene_ID
Caption: 55 isoform co-expression modules by analyzing the gene and isoform transcriptomes (Tables S8 and **S9**)
Genes (82): COL8A1, COL14A1, EMP2, COL12A1, PDE1A, MYOF, FBN1, THBD, RCN3, TAGLN, RAB3IL1, FOXD1, EMILIN2, CRABP2, OLFML2A, AEBP1, CMKLR1, NGF, KDELR3, EDN3, FCGRT, MMP2, IFITM2, COL5A2, JAM2, CPZ, COL1A2, TBX18, F13A1, C7, COL3A1, SRPX2, ADGRA2, FMOD, LRRN4CL, HTRA3, F10, FILIP1L, VWF, TPM2, CALHM5, ACTG2, CPED1, TFPI2, COL5A1, TRMT44, SFRP4, DAB2, PPIC, KANK2, HSPG2, BMP2, SPARC, LAMC3, ALX3, SIX1, TPM1, DCN, ADAM12, LOXL2, LAMA2, ITGBL1, INMT, LMCD1, RBPMS, AOC3, LILRB5, COL6A2, SPTAN1, ACTA2, COL6A3, ASPN, ELN, TGM2, SLC66A3, MMRN1, KCNMB1, IGF2, OLFML2B, COXFA4L2, COL1A1, BGN

Column: NIHMS1737338-supplement-2.xlsx-39-Gene_Symbol
Caption: 55 isoform co-expression modules by analyzing the gene and isoform transcriptomes (Tables S8 and **S9**)
Genes (88): HCAR1, TWIST1, ALX4, SLC6A13, CYSLTR1, COL1A2, COL15A1, MRC1, CYP1B1, KANK2, CXCL6, TMEM132C, EGFLAM, IGFBP4, FMO1, GLT8D2, OSR1, COL12A1, OLFML1, OLAH, PHLDB2, SIX1, PLD1, CFH, KCNK2, SVIL, SCARA5, ARSI, COLEC12, TOP1MT, SYNPO, TBX15, LUM, SLC22A6, SPTLC3, SLC22A3, TBX18, FOXC2, OR51E1, BMP5, DCN, BPI, CTSK, ASIP, ANGPTL5, CRABP2, SULT1E1, ISLR, HIC1, MPZL2, SGCD, PRDM6, ANPEP, IGF2, LYVE1, FCGRT, SLC47A1, DSP, EDNRA, BMP6, SLC13A3, PPP1R3B, GJB2, TNN, COL1A1, OMD, TMEM100, NID1, ITIH2, GJA5, CXCL12, FLVCR2, SERPIND1, XPNPEP2, FOXD2, CALD1, FRMD6, PCOLCE, FOXC1, CHP2, ARHGAP29, SIX2, OGN, SIDT1, OLFML3, DSE, SLC7A2, DAB2

Column: NIHMS1737338-supplement-2.xlsx-39-Ensembl_Gene_ID
Caption: 55 isoform co-expression modules by analyzing the gene and isoform transcriptomes (Tables S8 and **S9**)
Genes (86): CXCL6, COLEC12, COL1A1, CRABP2, DSP, BPI, ANPEP, ARHGAP29, HIC1, PPP1R3B, DSE, LYVE1, TMEM132C, CYSLTR1, OLFML1, SYNPO, COL12A1, SERPIND1, COL1A2, PHLDB2, OSR1, COL15A1, FOXD2, ITIH2, TWIST1, FOXC1, DCN, FRMD6, LUM, OGN, CTSK, TOP1MT, PCOLCE, SLC6A13, ASIP, OR51E1, ARSI, SLC22A3, EDNRA, NID1, ANGPTL5, SVIL, SIX2, GJB2, TMEM100, HCAR1, CALD1, XPNPEP2, CHP2, SLC22A6, BMP5, FCGRT, IGFBP4, SLC13A3, SPTLC3, SGCD, SULT1E1, GLT8D2, KANK2, SCARA5, ISLR, SIDT1, FMO1, PLD1, OLFML3, FLVCR2, TNN, OMD, DAB2, IGF2, KCNK2, FOXC2, OLAH, EGFLAM, CFH, TBX15, CYP1B1, MPZL2, TBX18, PRDM6, SLC47A1, SIX1, BMP6, CXCL12, SLC7A2, ALX4

Column: NIHMS1737338-supplement-2.xlsx-40-Gene_Symbol; NIHMS1737338-supplement-2.xlsx-40-Ensembl_Gene_ID
Caption: 55 isoform co-expression modules by analyzing the gene and isoform transcriptomes (Tables S8 and **S9**)
Genes (61): PRTG, B3GAT2, P3H2, HNMT, SLC43A3, GCNT1, DIPK1C, PRELID3A, SAXO6, ADAMTS3, ZNF85, FOSL2, AVIL, EMX2, ITGA2, APLF, TKTL1, TLR1, NEUROD4, PKP2, RSPO2, OARD1, PLEKHA5, DCAF11, MSTN, CELSR1, CACHD1, PALS1, SMAD5, LRIG3, SYT14, ZBTB20, DMRT3, TGIF1, GULP1, EEPD1, STON2, LTBP1, RLN1, CNGA3, MASP1, TNFRSF19, CENPW, PCDH18, TRPC6, RAD51AP1, RSPO3, DMRTA1, LATS2, PALLD, TFAP2C, SLFN12, DMRTA2, IL13RA2, USH1C, ZNF219, TCF4, FNDC1, FGFR3, ADGRV1, OIP5

Column: NIHMS1737338-supplement-2.xlsx-42-Gene_Symbol; NIHMS1737338-supplement-2.xlsx-42-Ensembl_Gene_ID
Caption: 55 isoform co-expression modules by analyzing the gene and isoform transcriptomes (Tables S8 and **S9**)
Genes (91): WBP1, PPP2R2C, GRIN2A, RAB11FIP5, COX11, PTGES2, HSD17B4, DGKB, PWP2, M6PR, CUTA, SFTPC, DUSP8, ATG7, SNAP25, PI4KA, ATP2B2, NRXN3, TECR, TPM3, SMIM11, SHANK1, ZNF226, CAMTA2, SLC12A5, PEX11B, DMXL1, SPHK2, VAMP2, DMTN, VSTM2A, TSPYL2, FN3K, CADPS, LYRM9, LCP2, RSPO2, CLU, RNF13, PRRT1, PDE4B, HTR5A, NDEL1, MANSC1, FBXO9, PABIR2, PLAT, TFPT, SH3GLB2, DNAJA4, GOT1, SERGEF, SFXN5, CBX7, PSMD6, RTN3, EPB41L3, ALDOA, DAZAP2, CLSTN1, VXN, LGI3, SCAMP5, ATPAF1, GFM2, MRPS30, G6PC3, FAM131A, RAB40B, ERLEC1, STAU2, CDH22, NRN1, PLS3, CHN1, FXYD1, SLC30A3, NEURL1, GORASP1, PLD4, CAMK2A, ARPP19, MCHR2, EGR3, PPP2R2B, HAGH, IQSEC1, LMBR1, ANXA11, EEIG1, TNS1

Column: NIHMS1737338-supplement-2.xlsx-43-Gene_Symbol
Caption: 55 isoform co-expression modules by analyzing the gene and isoform transcriptomes (Tables S8 and **S9**)
Genes (75): PKM, APBA2, KLHDC2, SUGP2, ANKRD36B, TSPAN7, KHDRBS3, DPYSL2, GIT1, TBCD, NPIPA1, CCT7, BRD8, STX1A, COMMD3, VCP, PSMB7, DDX19A, WDR6, NMT1, TOP6BL, TIMP2, TUBB2A, APLP1, EXOSC10, PRKCZ, SEPTIN5, OAT, NAP1L4, ATP1A3, PARP2, ASNS, SRM, RALGDS, ACAT1, RSRP1, GET3, HNRNPUL1, WBP2, HPS4, COPZ1, ATP1B1, DPY19L2, CALM1, MORF4L2, PFKM, ATP6V1H, TBC1D14, PPP2R2D, PRKAR1A, CANX, PPME1, PCBP2, CTDNEP1, CCNB1IP1, BRF1, ZC4H2, JPT1, TXNDC15, ARPP21, CLK1, EIF4E, CDC37, STX18, CKAP4, FEZ2, TDRD7, EPS15L1, NEDD8, EEF2, PNN, APP, TTLL3, MATR3, PACS1

Column: NIHMS1737338-supplement-2.xlsx-43-Ensembl_Gene_ID
Caption: 55 isoform co-expression modules by analyzing the gene and isoform transcriptomes (Tables S8 and **S9**)
Genes (76): PARP2, EXOSC10, APP, NAP1L4, CKAP4, EPS15L1, CDC37, NMT1, APLP1, TBCD, RAB6D, VCP, DPY19L2, PPP2R2D, ATP1B1, PPME1, COPZ1, CANX, COMMD3, ZC4H2, OAT, JPT1, PSMB7, BRF1, EIF4E, ANKRD36B, ATP6V1H, ARPP21, KLHDC2, PNN, GIT1, APBA2, DDX19A, SEPTIN5, CCNB1IP1, TTLL3, PRKCZ, PFKM, WBP2, TXNDC15, RSRP1, HPS4, TDRD7, CLK1, NEDD8, HNRNPUL1, PCBP2, PACS1, MORF4L2, KHDRBS3, ACAT1, DPYSL2, WDR6, SUGP2, PKM, TUBB2A, GET3, CALM1, NPIPA1, TOP6BL, ATP1A3, STX18, EEF2, CTDNEP1, SRM, STX1A, TBC1D14, CCT7, MATR3, PRKAR1A, FEZ2, TIMP2, ASNS, TSPAN7, BRD8, RALGDS

Column: NIHMS1737338-supplement-2.xlsx-44-Gene_Symbol
Caption: 55 isoform co-expression modules by analyzing the gene and isoform transcriptomes (Tables S8 and **S9**)
Genes (63): RIMS1, PLCB4, TRIM72, ADAMTS18, MAGI1, RMND5A, ZIC4, IL16, CDR2L, LONRF3, FAT2, DAB2IP, KLHL3, PRKCZ, KCTD2, TPM4, PTPRR, ETV1, EXPH5, NTM, MEGF11, FGFR1, TIAM1, NRXN3, GRM4, COL13A1, PLCB3, PATJ, SCRN1, NEBL, PDE10A, KCNJ12, SUSD6, PDE3A, ANKRD28, ABLIM1, PRUNE2, CALN1, ALS2, CACNA1A, STK10, GAS7, GCOM1, ADAM22, PTCHD1, FBXO31, PISD, PACS1, TENM1, MTCL1, NHSL2, GRM1, KCND3, ANK1, SRGAP2, CACNB4, ACKR1, SYT9, KCNC1, SVEP1, ITPR1, CHGB, WSCD2

Column: NIHMS1737338-supplement-2.xlsx-44-Ensembl_Gene_ID
Caption: 55 isoform co-expression modules by analyzing the gene and isoform transcriptomes (Tables S8 and **S9**)
Genes (62): DAB2IP, ALS2, STK10, CHGB, RMND5A, PDE10A, KCTD2, COL13A1, MEGF11, WSCD2, PISD, ADAM22, KCNJ12, PRUNE2, SVEP1, EXPH5, SCRN1, NHSL2, GCOM1, NTM, FAT2, MTCL1, GAS7, LONRF3, PLCB4, IL16, TIAM1, GRM1, FBXO31, ABLIM1, PTPRR, KCNC1, PRKCZ, SUSD6, PACS1, CACNB4, MAGI1, PTCHD1, TPM4, NRXN3, ANK1, TENM1, KCND3, NEBL, ITPR1, TRIM72, PLCB3, KLHL3, ANKRD28, PDE3A, SYT9, ETV1, ADAMTS18, ZIC4, GRM4, ACKR1, RIMS1, PATJ, CACNA1A, CALN1, FGFR1, CDR2L

Column: NIHMS1737338-supplement-2.xlsx-45-Gene_Symbol
Caption: 55 isoform co-expression modules by analyzing the gene and isoform transcriptomes (Tables S8 and **S9**)
Genes (60): PKIB, ARHGAP4, MCRIP2, ARHGEF10L, ATXN2L, CAMKK2, PISD, TMEM61, GCHFR, RAB26, NUP85, MCU, HOMER3, CARD19, CPVL, SYNE4, CTSF, SFI1, PGP, MGRN1, TLE2, PKM, PRKACA, HPCAL1, MAGIX, PRKCZ, SPON2, DCXR, DPP7, ADPGK, MYZAP, FBXO31, TUBB3, DOK7, ECI1, ESPN, PDIA2, SYTL1, CCDC183, MORN1, FBXL6, GPRC5C, HSF4, SPATA20, IL15, SH2D6, IFITM10, PATJ, VAX2, TPM4, HSPB7, COQ9, TECR, FDXR, P2RX4, MRPL38, DEAF1, PAX6, PLK5, CCDC88B

Column: NIHMS1737338-supplement-2.xlsx-45-Ensembl_Gene_ID
Caption: 55 isoform co-expression modules by analyzing the gene and isoform transcriptomes (Tables S8 and **S9**)
Genes (59): SYNE4, PATJ, DCXR, PKIB, ARHGEF10L, TECR, TPM4, P2RX4, DEAF1, NUP85, DOK7, FBXO31, TUBB3, CTSF, HPCAL1, MRPL38, VAX2, GPRC5C, SPON2, IFITM10, MCU, HSPB7, CARD19, PDIA2, CCDC183, FDXR, ESPN, TLE2, FBXL6, CCDC88B, ECI1, MYZAP, SYTL1, ADPGK, SPATA20, SH2D6, COQ9, HOMER3, MCRIP2, PISD, PLK5, DPP7, CAMKK2, TMEM61, GCHFR, PRKACA, CPVL, ATXN2L, ARHGAP4, PAX6, SFI1, IL15, PRKCZ, HSF4, MORN1, PGP, MGRN1, PKM, RAB26
